Source: Rummagene, which extracts columns of genes from supplementary tables. Genes are given as human symbols even where the study used another organism, and not in the table's order.

Genes (7): ALDH1A1 ALDH1A2 ALDH1A3 ALDH8A1 AREG TBP WT1
Column: ijmm-40-03-0661.nxml--Genes_detected
Caption: reverse transcription-quantitative PCR (RT-qPCR) and bisulfite PCR used in this study are listed in **Tables I**  Sequences of primers used for RT-qPCRWT1AREGALDH1A1ALDH1A2ALDH1A3ALDH8A1TBP

Paper: PMC5547963
